Gene lists read by software from the paper's tables and supplementary files (Rummagene). Names were converted to human gene symbols, whatever the organism studied; row order is not kept.

Genes (563): DAB2, LSM3, SMOC2, MAP2K6, B4GALNT1, PDGFRL, SIRT3, PEBP4, GGCT, MEF2C, ARHGEF37, SGCD, LMF1, UBE2E3, ZNF789, LOXL1, ZNF251, COL1A2, PSAT1, SLC7A2, GINS2, BAG3, RTN4IP1, PBX3, H2BC14, GGH, CYP51A1, KCTD18, COL16A1, NUBPL, C2CD5, MYBPC3, TMEM168, ARMCX2, PRKAR1A, UACA, RNF25, PLEKHH3, AIDA, TUBA1C, MYL9, CILP, ECM1, MYH3, SERPINC1, CDK13, B4GALT5, FUCA2, CHTF18, CHMP2B, ZNF7, SLC28A1, ZNF608, MSS51, GPALPP1, CD2AP, ZNF274, MLH1, NDUFAB1, TMEM80, MARCKS, IRF8, TNK1, GRAMD2B, ABCB10, CYFIP1, ARMCX6, QDPR, ACP5, ATP5F1E, POP4, MPL, BTBD8, MRPL16, EWSR1, KAT5, DDR1, DHRSX, NLN, COL15A1, DHX16, TRIM44, CKAP4, LIPT1, PLBD1, LGALS3, TCEAL4, TXLNB, PPP1R3B, MICALL2, PRR3, GADL1, APPL2, TUBB, HBEGF, CLPB, BPGM, TMEM61, PATZ1, IGDCC4, BEX1, ACP4, SNX10, RAB18, ZC3H12C, RNASEH2B, PARVB, NARF, NCAM1, RRAS2, NAT10, CITED1, EEF1A1, NECTIN2, PRKCZ, FRAT2, DUSP3, TRIP13, VASH1, GCK, PFKP, ADAMTS8, RAB34, ACY1, CLCN5, IGF1, CCDC80, TXNDC16, SLC16A5, MYCBPAP, CDKN2C, BLOC1S2, TRAPPC5, GGNBP2, MX2, VPS4B, PEX3, SMARCA1, URAD, PPP1R14C, CXCR4, ALDH1A3, BMP4, LDHA, BTG1, HAUS1, LRP10, EXOSC2, AMY2A, PMEPA1, CORO7, PGRMC1, DZIP1, JPH1, IRF7, B3GNT9, WDHD1, LDLRAD3, AGPAT3, TMEM8B, AHNAK, STK17B, RND3, SCARB1, MARCKSL1, SERF1A, ITPRIP, TMEM42, GAR1, SEC14L3, SEPTIN4, SERPINE2, CORO1A, DBN1, RFESD, RIMKLA, GPX7, HERC6, CD248, APH1A, SPC24, TECR, ITIH4, LGALS8, SSBP2, S100A13, ENHO, FMOD, SPAG11B, MAGEH1, SCARB2, PRKACB, ABCB8, NEK7, WDR83, NEB, AKR1B1, OCRL, RPS24, SLC49A3, SOX6, COL4A2, RAB13, SNAP23, USP1, CKB, TBCCD1, ABCA8, NEK3, NUDT9, RSBN1, DNAH11, ITGB1BP2, MRPL51, RNF152, CTSK, PROM1, CEP120, DST, POLR2B, LIG3, PMS2, YARS1, S100A14, HBA2, RNASET2, TMEM119, TET2, KLHDC1, C3, CASQ2, LETM1, HCST, EID1, COBL, EIF4EBP1, MAP4K4, TAF1B, ADO, SAV1, TRIM5, ST6GALNAC2, TMEM98, PDCD4, EIF2AK2, EEPD1, PXYLP1, ITGBL1, RNF14, ZNF133, COMMD10, SBNO1, POMC, MTX3, SAAL1, ZNF672, FAM234B, SPARC, PSME2, PCDH7, SPG21, ODF2, RWDD3, RBM19, MYOC, RBFOX2, FSCN1, SMUG1, CRTAP, SNX6, SNX7, SSR4, TSPAN12, CYB561A3, EEF2K, RECQL4, EGFL8, PARP3, NOL8, FSTL1, XRCC4, CTNNBIP1, IL15, S100A16, TGFBR3, BICC1, MBD1, RAC1, PAOX, JAML, PHKA1, GUCY2C, UBTF, TMT1A, MTMR9, BEX4, ASNS, TCEAL8, RGS12, RCHY1, MYO10, GOLGB1, TSPAN9, NAP1L5, TRDMT1, PRPS2, RALGPS2, SIAH1, ZEB2, SH3BGR, PDK1, STXBP3, FAM149B1, ENTPD4, TCHP, CLCN2, BET1, YWHAQ, MRPL41, SUN1, TMEM87B, DHX37, MRPL36, ADSL, GAPDH, NFIA, FNBP1, MRPS6, IL10RB, ARSB, UTP15, RPS11, PTGIS, HERPUD1, COL5A3, DYNLT3, ATE1, ANOS1, NSMCE1, VIRMA, EPDR1, SGK1, BRMS1L, RALB, MKRN2, FRY, HNRNPA1L2, CLU, PAM16, NIBAN1, GALNT1, ANXA2, CCL22, GSN, ACSM5, RPS4X, ARHGDIB, EMILIN2, BGN, DTD1, NRN1, SLC4A7, NDN, SNTB1, LACTB, NRP2, PCTP, PIGS, YPEL2, ABI2, TMEM106B, GTSE1, PDGFA, ITM2C, ACTA2, EZR, CTH, PRKAB2, RDH16, IGFBP7, COL18A1, CAPN10, PGM3, NRIP1, OBSL1, S1PR2, CD44, RFC3, HACD1, ALDH16A1, GCHFR, PDGFRB, DCTN3, FBXL12, CBR1, CNTROB, ACKR3, PKP4, CTDSP2, ASB13, MLF1, RPS19, PTCD2, SKIL, MYH1, CCDC24, HHATL, MYLIP, PSME1, ACTA1, ECSIT, MCM2, BLTP3B, AK1, POLR3B, DUSP29, CRYBG3, HMGB2, SCAND1, XG, RELCH, RAB28, COIL, ATP2A1, SLC35B3, ESD, PEX7, C1QTNF2, PHKA2, DCN, CA3, ERICH1, CLDN7, TPM3, FAM181A, PHLDA3, P3H2, LRP6, IQCK, TPM1, EPHX2, CENPU, PID1, PGM1, COQ10B, KCTD3, MKS1, PHF11, CCDC50, FHOD3, STBD1, SSPN, DNMT3B, HEMK1, HOXD8, FOXS1, SCN3B, CHCHD1, DNAJA4, ALDH18A1, MT-ATP6, CLEC11A, RAMP1, STAB1, ENPP4, YARS2, H1-5, TRAPPC9, KCNC4, RPL30, CYB5D2, ZNF689, PPP1R13B, BTC, FDPS, SLC5A4, SOX4, PREX1, HJV, FAM20A, MYC, MOCS3, IKZF4, SRSF5, MYO1D, TRIM39, PALMD, TOE1, THRB, TGIF2, GTF3C6, ALG2, TPD52, GCSH, STX8, MCAT, SLC25A1, ANKRD1, ELOB, GRHPR, SECTM1, WSB1, CAST, SLC25A24, RTF1, COL6A3, S100A6, TULP3, CADM1, PDE4B, IL16, PKIB, TEX264, RBM20, DPT, CMTM7, ASPN, RNFT1, CLTRN, GLOD4, GRK3, NRG4, SIPA1L3, EBPL, SKP2, SCPEP1, CCRL2, EFNA1, PARP12, RORC, PLEKHH2, MAGI3, MPHOSPH8, P3H4, EARS2, ANP32A, PTOV1, USP47, SAMD11, NOTCH1, CAV1, DYNC1LI2, FUCA1, HFE, WRAP73, FGGY, DNAJC15, KATNAL1, CHKB, H2BC21, B3GNT5, HOPX, GPX8, ZBED5, RIMBP2, CELF2, FANCF, GALNS, GRAMD2A, AKAP5, MEX3D, BCKDHB, STX12
Column: pone.0033763.s002.xls-Feuil1-Human_Symbol
Caption: B pigs (Table S1) whereas 598 genes were highly expressed in the LW pigs (**Table S2**)  Genes highly expressed in Large White pigs. Results were expressed as the Basque to Large White ratio of the gene expression. The p value of each gene was adjusted according to the Benjamini-Hochberg method. Difference in gene expression was considered significant if its adjusted p value was p<0.05. Redundancy represented the number of probes per gene. In this list, 75 genes had more than one probe.(XLS)  Click here for additional data file

Genes (614): ARL2BP, SDHAF2, NAAA, PDE4A, MAZ, MTFP1, SMPDL3A, PURA, TMEM126B, CRELD2, GABARAPL1, ATF3, TUBGCP3, MIPEP, POR, CSNK1E, FAM120B, VAMP5, ASAP1, MAPRE3, PDCD11, CHAC2, SLC25A27, ACTR3B, MYH7, MTFMT, GMPPB, ICE1, WFDC1, WDR26, SLC39A7, MYOZ1, PLCXD2, IFT122, QTGAL, DARS2, FOSL2, FANCG, CD19, FBXO11, TBPL1, BBX, SEL1L3, AXIN2, SLC15A4, CRIM1, COQ8A, SLC25A37, NDRG2, SLC12A2, G3BP2, ZNF605, RASA1, SCLT1, LMBR1, UBE2J1, CNNM4, LMOD3, ANAPC7, ZNF106, CCT6A, MYL3, FOS, KDM1B, RCOR1, THUMPD1, MTF2, TMEM200B, CIAPIN1, NT5DC3, SREK1IP1, TAGLN, LDHB, YWHAH, CEBPB, SS18L2, HSPB1, SAMSN1, KBTBD7, MADD, SLC25A20, RENBP, RDH11, PSMC3, PLN, GOLGA4, KRR1, CACNA2D3, MMUT, USO1, CCT8, CYRIA, ZACN, FBXO34, CTNNB1, EPS15, ZNF2, ESRRA, KRT7, MEF2A, CLVS1, SLC3A1, RXYLT1, ZNF638, AMOTL1, IKBKG, GPT, AGPAT4, KCNJ13, KAT2A, RABEP1, ICMT, SH3BP5, ZNF800, CSDE1, CIMIP2A, PRKG1, HSPB8, NR3C1, TAF11, DNAJB6, ZNF24, FBXO32, CASKIN2, LHCGR, DDX50, BZW2, MRI1, ID1, UQCRC2, KLHL21, TWF2, PDP1, ZCCHC24, MED1, ITIH3, PPARA, AKT2, SHLD2, CTNNAL1, RAB12, ATPSCKMT, KBTBD2, INHBA, TOR1AIP2, RHOBTB3, MARCHF6, TTC9C, CD46, SRP72, ZNF281, SLIT2, TOB2, NCOA2, MCU, TBL1XR1, MCCC2, HSD11B1, HINT1, GET4, HOMER3, PLA1A, KDM2B, VPS33A, PDLIM1, UBE2O, HNRNPH1, LGALS4, BPTF, UBR4, KIAA1671, PM20D1, UQCRB, NALF2, PDRG1, KBTBD6, PARD3, LZTFL1, FHL1, RYBP, SLC9B2, FAM53A, GLG1, DDX19A, VANGL1, ABRA, ASB4, MAPK12, KIF21A, MTHFR, CFAP53, NID1, TM2D3, KLF9, RPL17, ABCB6, TMEM216, FHL3, CRY2, EIF1B, NUDT18, PON2, AQP1, TOP2B, PDGFB, DDX5, HAPLN4, VMP1, MAX, AMFR, NR6A1, SLC25A15, HAUS3, SEC23IP, WDR19, ABLIM2, GTPBP1, FABP3, EIF4ENIF1, PRUNE1, RILP, CTSD, OSGIN1, ABHD4, ZBTB16, SQOR, DDI2, GNL2, PPA2, PSMD11, MT-CYB, LNPEP, AKAP1, PXDN, TEAD1, SORL1, MS4A2, SIGIRR, AQP3, ACP2, ATF7IP, ZNF181, ZNF622, NABP2, IL6R, MLEC, MAT2B, UNG, ST6GALNAC4, EIF2B1, RAPSN, RAB21, CYB5D1, RPS8, ETFDH, LMOD2, HPS5, TPM2, PTGR2, CD2BP2, RAMAC, RGL2, SPO11, CERT1, OGFOD1, EED, TPP2, RGS19, LMNA, NUP98, CBX5, SAP18, PPP1R10, UBE2D1, PI3, BIVM, ETS2, ACAD10, CTSG, RAB9A, MRPL40, MT-CO1, ZNF326, CMBL, PLPP1, RALA, ABCA3, LCORL, ALDH1L1, FZD4, ARMC6, ALPK3, UTP3, GYPC, CCNDBP1, AGL, TXNRD1, PPARD, GTPBP6, LIMD1, TMEM201, UTP4, NSF, UBA5, SHISA5, BEX2, KIAA0513, BLCAP, IRF2BP2, LIPE, STX18, SERP1, DNAJC1, MRPS5, NR4A1, RAB14, CATSPERG, SORBS1, TTBK2, PTP4A1, CDC26, DOC2A, DCAF5, WIPI1, ACAT1, CCNY, STAG1, TNNT1, ZSCAN16, KALRN, TAF13, SLC44A1, PLEKHF2, TNNI3, KCTD11, CYP4V2, HSP90AA1, CKS2, PDK3, PSMA7, ING5, CHD7, PLCL2, SOD2, PFDN2, HTATIP2, MTA1, IWS1, RAB3IL1, MN1, TMEM60, SLPI, PIGL, ATXN1, TCTN2, LIN52, PPARGC1A, ASXL2, YWHAG, KCNN3, STK17A, IFNGR2, ABCC5, PLCD4, SERPINB1, SETD5, ZNF410, NT5DC1, MATCAP1, MSH3, TSTD2, PGM2L1, VPS36, FGFR1OP2, MTARC2, DCAF13, BABAM2, SAMD8, ZNRF1, CNOT3, NUFIP2, ZNF684, SIAH2, FNTB, RO60, PAFAH2, UHMK1, GLB1, MST1R, CPEB2, NDRG1, HK3, OAS1, SIRAL2, BRWD1, SSR1, ABHD10, ASPHD1, SCAPER, SLC6A8, LARP6, FARSB, TMEM59, KLHDC8B, DHX57, CCDC117, SLK, ASS1, NPHP3, RBM14, ZBTB48, MPZL1, OST4, MDH1, PPIF, CTDSPL, SLC25A25, GPR157, APTX, WDR3, DEPTOR, RPP38, RNASEK, HOMER2, TTC39C, RAD23B, HSPA4, RANBP9, TYK2, SGK3, PATL1, CEND1, ERCC6, PLCH2, CALM3, LRRC59, PDLIM3, GRPEL2, MAPKAPK5, RBM39, CCDC47, MMRN2, CRYAB, PMF1, UTP11, PRICKLE4, JCHAIN, WAPL, INTS6, NMNAT1, NPC1, TENT4B, TEX9, PIGX, EIF3L, ART5, BACH1, PHKB, DDHD1, TTC5, ATF6, CTBP1, TCP11L2, CD33, ENPEP, HEATR1, CYTH1, XPO7, KCNMA1, PPP1R27, ZNF74, STAT5A, SASH1, LIMK1, RPL35, HNRNPUL2, SH3KBP1, ZBTB38, CREG1, PPM1D, GATD1, GALM, UNC93B1, SDR16C5, TRPV6, ACACB, PPP1R12C, KYAT1, AGGF1, FADD, MYO1E, TMEM109, BLVRB, CD83, CEP290, WIPF3, MRPS33, INTS8, ATP6V1D, RHEB, WDR74, SYMPK, ZYX, HYCC1, EFEMP1, RASSF3, DCUN1D1, UNC119B, TPX2, KTI12, OPLAH, TJP2, SREK1, UBE2QL1, TOPORS, TUBB4B, MPP7, ADM, ATP6V0A1, SLC2A3, BOLA2, DUSP7, DNASE2, ATR, FAM8A1, SEC22B, HSPB6, KLF2, LYSMD2, GPATCH4, DTYMK, NFE2, CSPP1, BLZF1, ATP5ME, RASIP1, HMBOX1, HERC1, APOBEC2, ZNF532, SSNA1, FHOD1, CSF3, MPV17, WDR37, HEY2, NDUFB9, ZNF644, UBE2L6, CUEDC1, CKMT2, PEX19, TRIM23, LTO1, KLHL40, CHIC2, FAM131C, PTPN4, FTL, ARRDC3, MED24, CLOCK, ASB1, CEP250, POGZ, NR2C2AP, UGP2, RPP14, RPP30, ZUP1, CCDC22, ASB2, SOCS7, LAMA5, TBC1D19, DIAPH1, ZKSCAN1, MITF, PSMD10, STC1, RAPGEF1, ABHD17B, MFSD11, HOXD4, DENND11, PLBD2, FCSK, P2RX5, PPP3CC, TMED8, PHTF2, SNRK, ASB3, MRPL21, ING1, ADAMTS1, BMPR1B, SNRPD3, NEU1, SACS, EIF4G1, SQSTM1, MON1A, CLIP1, RSPRY1, TRIM63, NUP88, NMT1, TIMCC, AIF1L, SLC25A23, XPO1, NISCH, ARID4A
Column: pone.0033763.s001.xls-Feuil1-Human_Symbol
Caption: unique annotated genes, out of which 635 were highly expressed in the B pigs (**Table S1**)  Genes highly expressed in Basque pigs. Results were expressed as the Basque to Large White ratio of the gene expression. The p value of each gene was adjusted according to the Benjamini-Hochberg method. Difference in gene expression was considered significant if its adjusted p value was p<0.05. Redundancy represented the number of probes per gene. In this list, 73 genes had more than one probe.(XLS)  Click here for additional data file

Paper: PMC3312351
